Gene lists read by software from the paper's tables and supplementary files (Rummagene). Names were converted to human gene symbols, whatever the organism studied; row order is not kept.

Genes (28): BBS10 INVS BBS2 ARL6 BBS9 BBS7 ARL13B TRIM32 TMEM67 CC2D2A IQCB1 MKKS BBS4 TMEM216 BBS12 GLIS2 NEK8 NPHP4 NPHP3 TTC8 MKS1 NPHP1 CEP290 AHI1 BBS5 WDPCP INPP5E BBS1
Column: 467_2010_Article_1731.nxml--Gene
Caption: in over 40 genes to date have been associated with ciliopathic features (Tables 1, **2**)  Genotypic overlap in the ciliopathies. (Table modified from Gerdes et al. [130], used with permission)CEP290NPHP1INVSNPHP3NPHP4NPHP5GLIS2NEK8AHI1TMEM67RPGRIPL1ARL13BBBS1BBS2BBS3BBS4BBS5BBS6BBS7BBS8BBS9BBS10BBS11BBS12MGC1203MKS1BBS15CC2D2ATMEM216INPP5EXNPEP3OFD1a

Genes (9): TTC21B RPGRIP1L NEK8 GLIS2 XPNPEP3 TMEM67 CEP290 INVS IQCB1
Column: 467_2010_1731_MOESM1_ESM.docx-0-Gene
Caption: (DOCX 18 kb)

Genes (7): XPNPEP3 TMEM216 IQCB1 SDCCAG8 GLIS2 NEK8 RPGRIP1L
Column: 467_2010_1731_MOESM1_ESM.docx-0-Gene_Alias
Caption: (DOCX 18 kb)

Paper: PMC3098370
